Source: Rummagene, which extracts columns of genes from supplementary tables. Genes are given as human symbols even where the study used another organism, and not in the table's order.

Genes (5): SLC7A11, RORC, FTH1, AR, GPX4
Column: 11658_2025_846_MOESM7_ESM.docx-7-First_antibody

Paper: PMC12837284
